Source: Rummagene, which extracts columns of genes from supplementary tables. Genes are given as human symbols even where the study used another organism, and not in the table's order.

Genes (141): CCT2 SEC24A SFXN1 ADH1A VWA8 PAH NOP56 AGMAT HAL RPN2 VDAC2 COX5B H4C1 DPP3 PSMD11 APMAP IDI1 APOB PLEC ALDH5A1 A1CF ACY1 PRRC1 ANXA13 ECHDC2 MT-CO2 MTOR SRL TIMM44 RDX PTMS ACOT1 OCM PPP2R1A SEC61B KRT12 ACTN2 HADHA ST13 AMY2A OGDH RPS6 PACRG RGN TPM2 PSMD1 GNPNAT1 MCCC2 SEC22B RPL12 CCT5 SOD1 CTNNB1 PDIA6 COL1A2 MYL10 SLC25A3 NDUFA6 ACP1 RPS7 SLC25A13 RMDN3 PSMD6 MYL11 KRT85 PVALB H2AX ASL TECR KPNB1 ATP5PF FGGY EIF4A3 CKM RPL6 MACROH2A2 HBA1 HBA2 HSDL2 NIT1 VCP HYKK CSNK2A1 TUBA1C NDUFA12 COL2A1 UGDH PFKP MYH6 EIF4A1 DMGDH HMBS H1-0 PYROXD2 MYH7B H2AZ1 NDUFA10 UBR5 ENO1 CTNNA1 NDUFV2 NUCB1 FLNC PGD PCCB H1-4 CHCHD6 PPIF COL6A2 ADSS1 PTGES2 PRODH2 MYH7 C1QBP MCCC1 PCCA SNX3 PON1 CRP ACAD9 MYBBP1A NLN COL1A1 COPB2 ALDOA ANP32A CBS IYD RAB10 MYH4 DLST ACOX3 NSFL1C HP PFKL COL12A1 GLYCTK SPCS2 H2BC21 SRPRA MYH13
Column: pone.0132045.s003.xls-S3_Table-Unnamed_2
Caption: were down-regulated at 2 h and 6 h after amputation compared to control group (**S3 Table**)  Details for differentially expressed proteins that grouped into four clusters.(XLS)  Click here for additional data file

Genes (6): H2BC21 ACTB AKR1C3 CTNNB1 KRIT1 EIF4A3
Column: pone.0132045.s001.xls-S1_Table-S1_Table_Genes_and_their_primer_sequences_used_for_qRT-PCR_analysis
Caption: Ltd. The genes and their primer sequences used for qRT-PCR analysis were provided in **S1 Table**  Genes and their primer sequences used for qRT-PCR analysis.(XLS)  Click here for additional data file

Paper: PMC4488856
